Paper: PMC11999259
Gene lists read by software from the paper's tables and supplementary files (Rummagene). Names were converted to human gene symbols, whatever the organism studied; row order is not kept.

Column: mmc1.pdf-5-Unnamed_0; mmc1.pdf-5-Unnamed_1; mmc4.pdf-83-Unnamed_0; mmc4.pdf-83-Unnamed_1
Genes (27): A1BG, A1CF, ABCB11, ABCB4, ACADSB, ACAT2, ACOT12, ACOX2, ACSM5, ADH1A, ADH4, ADH6, AFM, AFP, AGMO, AGT, AGXT, AHSG, AKR1C4, AKR1D1, ALB, AMBP, ANG, ANGPTL3, ANGPTL6, ANGPTL8, APCS

Column: mmc1.pdf-6-APOA2; mmc1.pdf-6-ENSG00000158874; mmc4.pdf-84-APOA2; mmc4.pdf-84-ENSG00000158874
Genes (48): APOA5, APOC1, APOC2, APOC3, APOC4, APOF, APOH, APOM, AQP9, ARG1, ARID3C, ARMC6, ASGR1, ASGR2, ASL, ATF5, BAAT, BCHE, BDH1, C1S, C2, C3, C4BPA, C4BPB, C5, C6, C8A, C8B, C8G, C9, CA5A, CCDC152, CCL16, CES1, CFB, CFH, CFHR1, CFHR2, CFHR3, CFHR4, CFHR5, CFI, CLEC1B, COLEC10, CP, CPB2, CPN1, CPN2

Column: mmc1.pdf-7-CRP; mmc4.pdf-85-CRP
Genes (45): CXCL2, CYP1A2, CYP26A1, CYP2A13, CYP2A6, CYP2A7, CYP2B6, CYP2C19, CYP2C8, CYP2C9, CYP2D6, CYP2E1, CYP39A1, CYP3A4, CYP3A43, CYP3A7, CYP4A22, CYP7A1, CYP8B1, DCXR, DECR2, DHODH, DNAJC22, DNAJC25, EPO, EVA1A, F11, F12, F13B, F2, F7, F9, FCN2, FETUB, FGA, FGB, FGF21, FGG, FGL1, FMO3, FMO5, FTCD, FUOM, GBP7, GC

Column: mmc1.pdf-7-ENSG00000132693; mmc4.pdf-85-ENSG00000132693
Genes (46): CXCL2, CYP1A2, CYP26A1, CYP2A13, CYP2A6, CYP2A7, CYP2B6, CYP2C19, CYP2C8, CYP2C9, CYP2D6, CYP2E1, CYP39A1, CYP3A4, CYP3A43, CYP3A7, CYP3A7-CYP3A51P, CYP4A22, CYP7A1, CYP8B1, DCXR, DECR2, DHODH, DNAJC22, DNAJC25, EPO, EVA1A, F11, F12, F13B, F2, F7, F9, FCN2, FETUB, FGA, FGB, FGF21, FGG, FGL1, FMO3, FMO5, FTCD, FUOM, GBP7, GC

Column: mmc1.pdf-8-GCKR; mmc1.pdf-8-ENSG00000084734; mmc4.pdf-86-GCKR; mmc4.pdf-86-ENSG00000084734
Genes (49): GDF2, GGCX, GLDC, GLS2, GLTPD2, GLYCTK, GOLT1A, GPLD1, GSTZ1, GYS2, HAAO, HABP2, HAMP, HAO1, HGFAC, HMGCS2, HP, HPD, HPR, HPX, HRG, HSD11B1, HSD17B13, HSD17B6, HSD3B7, IGFALS, IGFBP1, IL1RAP, IL27, INHBC, INHBE, INSIG1, ITIH1, ITIH2, ITIH3, ITIH4, KDM8, KLKB1, KNG1, LBP, LEAP2, LECT2, LEPR, LIME1, LIPC, LPA, LRG1, MASP2, MAT1A

Column: mmc1.pdf-9-MLXIPL; mmc1.pdf-9-ENSG00000009950; mmc4.pdf-87-MLXIPL; mmc4.pdf-87-ENSG00000009950
Genes (49): MST1, MT1B, MTHFD1, MTHFS, NADK2, NEU4, NR1I3, OAF, OIT3, ORM1, ORM2, OSGIN1, OXER1, PCSK9, PECR, PGLYRP2, PLG, PLGLB2, PNPLA3, PON1, PON3, PRAMEF10, PRAMEF33, PROC, PROX1, PROZ, PZP, RBP4, RDH16, RNASE4, RTP3, SAA1, SAA2, SAA2-SAA4, SAA4, SDS, SERPINA1, SERPINA10, SERPINA11, SERPINA4, SERPINA6, SERPINA7, SERPINC1, SERPIND1, SERPINF2, SHBG, SLC10A1, SLC13A5, SLC17A2

Column: mmc1.pdf-10-SLC22A10; mmc1.pdf-10-ENSG00000184999; mmc4.pdf-88-SLC22A10; mmc4.pdf-88-ENSG00000184999
Genes (30): SLC22A25, SLC22A7, SLC22A9, SLC25A13, SLC25A47, SLC27A5, SLC2A2, SLC38A4, SLCO1B1, SLCO1B3, SMLR1, SPP2, SULT2A1, TAT, TDO2, TFR2, THPO, TLCD4, TMEM176B, TMPRSS6, TTC36, TTPA, UGT1A3, UGT1A4, UGT2B10, UGT2B4, UPB1, UROC1, VTN, ZGPAT
